Paper: PMC4416899
Source: Rummagene, which extracts columns of genes from supplementary tables. Genes are given as human symbols even where the study used another organism, and not in the table's order.

Column: pone.0125614.s009.pdf-1-Gene_ID
Caption: but no significant changes in these genes were observed upon PHF6 or PHF13 treatment (**S1 Table**)  Gene expression changes in microglial and immune related markers.(PDF)  Click here for additional data file
Genes (11): GAPDH, CD68, GFAP, C3, IL10, TGFB1, FCGR1A, C4A, CD14, CD33, TREM2
